Paper: PMC5006166 (part 25 of 26)
Source: Rummagene, which extracts columns of genes from supplementary tables. Genes are given as human symbols even where the study used another organism, and not in the table's order.

Column: srep32404-s2.csv--gene_30
Caption: Supplementary Information
Genes (2498): AAAS, AADAC, ABCA1, ABCA12, ABCA13, ABCA4, ABCA7, ABCB11, ABCB5, ABCC1, ABCC5, ABCC6, ABCC9, ABCF1, ABCF2, ABHD16A, ABHD17C, ABI3BP, ABLIM3, ABO, ABRAXAS2, ABTB2, ACAD11, ACBD6, ACO1, ACOT9, ACOXL, ACSF3, ACSM1, ACSS1, ACTA2, ACTG1, ACTN4, ACVR1, ADA2, ADAD1, ADAM10, ADAM12, ADAM19, ADAM22, ADAM23, ADAM28, ADAM32, ADAMTS12, ADAMTS17, ADAMTS18, ADAMTS6, ADAMTS9, ADARB1, ADARB2, ADCY10, ADCY8, ADCY9, ADD2, ADGRD1, ADGRE1, ADGRF1, ADGRF5, ADGRG6, ADGRL2, ADGRL3, ADPRS, ADRA1A, ADRA1B, ADRA1D, AEBP1, AFAP1, AFF3, AFG2B, AGBL1, AGBL3, AGBL4, AGER, AGPAT1, AGTR1, AGTR2, AHCYL2, AHI1, AHRR, AIF1, AIFM2, AIG1, AJAP1, AK5, AK9, AKAP1, AKAP12, AKAP13, AKAP19, AKAP6, AKAP7, AKAP9, AKNA, AKNAD1, AKR1C3, AKR1C8, ALCAM, ALDH18A1, ALDH1A2, ALDH1L1, ALDH2, ALDH9A1, ALG6, ALG8, ALK, ALKBH8, ALOX15, ALPK1, ALPL, ALX4, AMPH, ANGPT1, ANK1, ANK2, ANK3, ANKLE1, ANKRD11, ANKRD12, ANKRD17, ANKRD22, ANKRD44, ANKS1B, ANO2, ANO3, ANO4, ANPEP, ANXA11, ANXA4, ANXA5, ANXA6, ANXA9, AOAH, AOX1, AP1G1, AP1S3, APBB1IP, APCDD1, APEH, APLP2, APOBEC3H, APOBEC4, APOC1, APOM, APTX, AQR, ARAP2, ARG1, ARHGAP10, ARHGAP11B, ARHGAP15, ARHGAP20, ARHGAP24, ARHGAP26, ARHGAP31, ARHGAP35, ARHGAP42, ARHGEF10, ARHGEF18, ARHGEF28, ARID1B, ARID3A, ARID5B, ARL15, ARL8B, ARMC9, ARMH4, ARNT2, ARPC5, ARVCF, ASCC2, ASIC2, ASPA, ASPH, ASTN1, ATCAY, ATE1, ATF6, ATF6B, ATF7, ATG5, ATL1, ATM, ATOH7, ATP10A, ATP10B, ATP11A, ATP13A4, ATP2B4, ATP2C2, ATP6V0A4, ATP6V1B1, ATP8A1, ATP8A2, ATP8B1, ATP9A, ATXN1, ATXN2, ATXN2L, AUH, AUP1, AVEN, AVL9, AXIN1, BABAM1, BABAM2, BACE2, BACH1, BAG6, BAIAP2, BAIAP2L1, BANP, BARX2, BAZ1B, BAZ2B, BBOX1, BBS9, BCAP29, BCAR1, BCAS1, BCAT1, BCHE, BCL11A, BCL2, BCO2, BCR, BDNF, BEND5, BEND7, BFSP2, BICD1, BID, BIN1, BIN2, BIVM, BLK, BLM, BLMH, BLTP3A, BMAL1, BMAL2, BMP5, BMP6, BMPER, BMPR1A, BNC2, BORCS7, BORCS8, BPIFA1, BPIFA3, BPIFC, BRAP, BRD2, BRINP2, BRINP3, BRIP1, BSG, BSN, BTBD10, BTBD9, BTN2A1, BTN3A2, BTRC, C12orf42, C12orf56, C12orf75, C14orf132, C14orf39, C17orf78, C1QTNF6, C1QTNF7, C1orf159, C1orf174, C2, C22orf31, C2CD2, C6orf15, C6orf47, C6orf58, C7, C8B, C8orf34, CA10, CAB39L, CABS1, CACNA1A, CACNA1C, CACNA1E, CACNA2D1, CACNA2D2, CACNA2D3, CACNA2D4, CACNB1, CACNB2, CACNB4, CADM1, CADM2, CADM3, CADPS, CADPS2, CALCA, CALCR, CALD1, CALHM4, CALN1, CAMK1D, CAMK1G, CAMK2B, CAMK2D, CAMK4, CAMKK1, CAMKMT, CAMSAP1, CAMSAP2, CAMTA1, CANX, CAPN14, CAPN2, CAPSL, CAPZB, CARD9, CARMIL1, CASP8, CASP8AP2, CASQ2, CAST, CASZ1, CAV2, CBX7, CCDC102A, CCDC146, CCDC148, CCDC170, CCDC3, CCDC33, CCDC38, CCDC62, CCDC69, CCDC81, CCDC83, CCDC91, CCHCR1, CCM2, CCND3, CCNJL, CCNY, CCR2, CCSER1, CCT2, CD163, CD163L1, CD200, CD226, CD247, CD276, CD2AP, CD3E, CD44, CD53, CD55, CD6, CD74, CD80, CDC37, CDC42, CDC42BPA, CDC42BPB, CDC42BPG, CDC42SE1, CDCA7L, CDH10, CDH13, CDH15, CDH2, CDH23, CDH26, CDH5, CDH6, CDH8, CDH9, CDK10, CDK12, CDK14, CDK5RAP1, CDK5RAP2, CDK6, CDK8, CDKN2A, CDKN2B, CDSN, CEACAM20, CELA1, CELF2, CELSR1, CEMIP, CEMIP2, CENPP, CENPQ, CEP112, CEP152, CEP43, CEP89, CEP95, CERS6, CES1, CES5A, CFAP43, CFAP44, CFAP47, CFAP58, CFAP65, CFAP77, CFB, CFDP1, CFH, CFHR3, CFTR, CHD6, CHEK2, CHL1, CHN1, CHN2, CHRM3, CHRM5, CHRNA1, CHRNA5, CHRNA6, CHRNG, CHST11, CHST15, CHST3, CHST8, CIITA, CILK1, CILP2, CISD1, CKAP5, CKM, CLASP2, CLCN6, CLDN10, CLDN14, CLDN2, CLEC12B, CLEC16A, CLEC4M, CLINT1, CLPTM1L, CLSTN2, CLU, CLVS1, CLYBL, CMIP, CMTM8, CMTR1, CNDP1, CNDP2, CNNM2, CNOT1, CNOT2, CNST, CNTN1, CNTN4, CNTN5, CNTN6, CNTNAP2, CNTNAP4, CNTNAP5, CNTRL, COA8, COG3, COG5, COL11A1, COL11A2, COL12A1, COL13A1, COL14A1, COL17A1, COL18A1, COL19A1, COL1A2, COL22A1, COL23A1, COL25A1, COL26A1, COL27A1, COL28A1, COL2A1, COL4A1, COL4A2, COL4A3, COL5A1, COL8A2, COLEC12, COLGALT1, COMMD1, COMMD10, CORIN, CORO7, COTL1, COX7B2, CPAMD8, CPB1, CPEB4, CPED1, CPLX2, CPM, CPNE4, CPNE7, CPNE9, CPQ, CPS1, CPT1A, CPVL, CRACR2A, CRB1, CREB3L2, CREB5, CREBL2, CRHR1, CRISPLD1, CRMP1, CRNKL1, CRP, CRTC1, CRX, CRYAA, CRYL1, CSF1R, CSGALNACT1, CSMD1, CSMD2, CSMD3, CSNK2A1, CSRNP3, CSRP1, CST2, CSTA, CT83, CTDSPL, CTIF, CTLA4, CTNNA2, CTNNA3, CTNNBL1, CTNND2, CTSH, CUL9, CUX1, CWH43, CXADR, CYB5B, CYP1B1, CYP27C1, CYP2C19, CYP2C8, CYP4F22, CYP4F8, CYP7B1, CYRIB, CYTH1, DAAM1, DAB1, DAB2, DACH1, DAGLA, DAP, DAPK1, DARS1, DBN1, DBNDD1, DBNL, DCAKD, DCBLD1, DCC, DCDC1, DCDC2, DCHS2, DCLK1, DCLK2, DCLK3, DCP1B, DCST1, DCSTAMP, DCT, DCUN1D5, DDR1, DDRGK1, DDX31, DEF8, DENND1A, DENND1B, DENND2A, DENND3, DENND4A, DENND4B, DEPDC5, DERA, DEUP1, DGKB, DGKH, DGKQ, DHODH, DHRS3, DHX16, DIDO1, DIO1, DIP2C, DKK2, DKK3, DLC1, DLG2, DLGAP1, DMD, DMPK, DMRT1, DNAAF10, DNAH10, DNAH11, DNAH3, DNAH6, DNAH8, DNAH9, DNAJC24, DNAJC6, DNASE2B, DNER, DNM3, DNMBP, DNMT3B, DNTTIP1, DOCK1, DOCK2, DOCK3, DOCK4, DOCK5, DOCK7, DOCK8, DOCK9, DOK6, DOT1L, DPEP1, DPF3, DPH2, DPP10, DPY30, DPYD, DPYSL2, DRAM1, DRC4, DRD2, DRGX, DROSHA, DSCAM, DSCAML1, DSE, DSTYK, DTHD1, DTNB, DTWD2, DTX4, DUS4L, DUSP14, DUSP16, DYM, DYNC1I1, DYNC2H1, DYSF, DZANK1, E2F1, E2F3, EBF1, EBF3, EBF4, ECI2, ECM2, EED, EEPD1, EFCAB11, EFCAB14, EFCAB6, EFEMP1, EFHC2, EGFLAM, EHMT1, EHMT2, EIF2AK1, EIF2S1, EIF3A, EIF3F, EIF3K, EIF3L, EIF4G1, ELAVL4, ELF1, ELL, ELMO1, ELP1, EMC8, EMILIN2, EML2, EML6, ENAH, ENPEP, ENPP3, EPHX1, EPO, EPSTI1, ERAP2, ERBB3, ERBB4, ERC2, ERCC4, ERG, ERGIC1, ERO1A, ERO1B, ERP44, ESPL1, ESR1, ESRRG, ETAA1, ETFB, ETS1, ETV6, EVA1C, EXOC1, EXOC4, EXOSC2, EXT1, EYA1, EYA2, EYA4, EYS, F13A1, F2, FA2H, FADS1, FAM110B, FAM124B, FAM133A, FAM149A, FAM171A1, FAM184B, FAM217A, FAM227B, FAM234A, FAM3C, FAM53B, FAM78B, FANCA, FARP1, FARS2, FARSA, FAS, FAT1, FAT3, FAT4, FBLIM1, FBLN2, FBN2, FBXL17, FBXL20, FBXL22, FBXL7, FBXO11, FBXO15, FBXO21, FBXO38, FBXO42, FBXW11, FCER1A, FCGR2A, FDFT1, FECH, FEN1, FER, FERRY3, FGD6, FGF10, FGF12, FGF13, FGF14, FGG, FGGY, FHIT, FHOD3, FKBP6, FKTN, FLACC1, FLOT1, FLT1, FMN2, FN1, FNBP1L, FOCAD, FOLR1, FOS, FOXE1, FOXK1, FOXN3, FOXO3, FOXP1, FOXP2, FRA10AC1, FREM1, FREM2, FRMD3, FRMD4A, FRMD7, FRMPD2, FRMPD4, FRY, FSTL4, FTO, FUBP3, FUT2, FUT7, FXN, FXYD1, FXYD3, FYB1, G6PD, GABBR1, GABBR2, GABRB1, GABRB2, GABRG3, GADL1, GAL, GALNT10, GALNT13, GALNT14, GALNT17, GALNT18, GALNT3, GALNT5, GALNTL5, GALNTL6, GALP, GAP43, GAREM1, GARIN2, GATA3, GATAD2A, GBE1, GCKR, GDF5, GEMIN7, GET1, GFAP, GFM1, GFOD1, GFRA1, GFRA3, GGT1, GIGYF1, GJB2, GLI2, GLIPR2, GLIS2, GLIS3, GLT1D1, GLT8D1, GLT8D2, GMDS, GNA12, GNA14, GNA15, GNAI1, GNAO1, GNAS, GNG2, GNG4, GNG7, GNL3, GNPTAB, GOLGA1, GOLGA3, GOLGB1, GOLM1, GP1BA, GP6, GPA33, GPALPP1, GPANK1, GPATCH1, GPATCH2, GPC5, GPC6, GPLD1, GPM6A, GPR137C, GPR149, GPR156, GPR158, GPR160, GPR176, GPR183, GPR19, GPR35, GPR37, GPR39, GPR65, GPR88, GPSM3, GRAMD1B, GRB10, GRB2, GREB1, GREM2, GRIA4, GRID1, GRID2, GRIK2, GRIK4, GRIN2A, GRIN2B, GRIP1, GRK4, GRK5, GRK6, GRM1, GRM4, GRM5, GRM7, GRM8, GRXCR1, GSDMA, GSDMB, GSDME, GSG1, GSTA4, GSTM1, GTF2F1, GTF2H1, GTF2H4, GUCY1A1, GUCY1A2, GYPC, HAL, HAPLN1, HAUS1, HBA1, HBB, HBG1, HBZ, HCFC2, HDAC4, HDAC5, HDAC7, HDAC9, HECTD4, HECW1, HEPHL1, HERC2, HFE, HHLA2, HIBCH, HIC2, HIF1AN, HIF3A, HINT3, HIP1, HIRA, HIVEP1, HIVEP3, HK2, HKDC1, HLA-B, HLA-C, HLA-DOB, HLA-DPA1, HLA-DPB1, HLA-DQB1, HLA-DRA, HLA-DRB1, HLTF, HMCN1, HNF1A, HNF1B, HNF4G, HNRNPAB, HORMAD2, HOXC4, HPR, HPSE, HPSE2, HS3ST3A1, HS6ST3, HSD11B1, HSD17B12, HSD17B8, HSDL2, HSF2, HSPA14, HSPA1B, HSPA1L, HSPE1-MOB4, HTR1E, HTR4, HTR7, HTT, HUNK, HYCC1, HYDIN, HYKK, IBSP, ICA1, ICAM1, ICAM3, ICAM5, IDUA, IFIT1B, IFNGR1, IFNL3, IFNLR1, IFRD1, IGF2BP1, IGF2BP2, IGF2R, IGLL1, IGSF21, IKZF2, IKZF3, IL10, IL10RB, IL12B, IL13, IL17F, IL17RA, IL17RD, IL17REL, IL18, IL18R1, IL1RAP, IL21R, IL26, IL27, IL2RB, IL33, IL33R, IL36B, IL38, IL40, IL5RA, IL6R, IL7R, ILDR1, ILF2, ILF3, IMPG2, INO80, INPP4B, INPP5A, INPP5B, INSIG2, INSR, INTS11, INTS13, IPCEF1, IPMK, IPO11, IPO8, IQGAP2, IQSEC1, IRAG1, IRAG2, IRAK4, IREB2, IRF4, IRF5, IRS1, ISG20, ISM1, ITCH, ITFG1, ITGA1, ITGA3, ITGA4, ITGA8, ITGA9, ITGB8, ITIH1, ITIH3, ITIH5, ITPA, ITPK1, ITPKB, ITPR1, ITPR3, ITPRID1, ITPRID2, ITSN1, IZUMO1, JAKMIP1, JAML, JARID2, JAZF1, JMJD4, JPH1, JPH3, KALRN, KANK1, KANSL1L, KAZN, KBTBD12, KCNAB1, KCNAB2, KCNB1, KCNB2, KCND2, KCND3, KCNG2, KCNH1, KCNH8, KCNIP4, KCNJ6, KCNK10, KCNK12, KCNK17, KCNK2, KCNK5, KCNMA1, KCNMB3, KCNQ1, KCNQ3, KCNQ5, KCNT2, KCNU1, KCTD10, KCTD16, KDM1A, KDM3A, KHDRBS2, KIAA0040, KIAA0319L, KIAA1217, KIAA1549L, KIAA1958, KIF13B, KIF16B, KIF1B, KIF20B, KIF26B, KIF6, KIFC3, KIRREL1, KIRREL3, KITLG, KIZ, KLF12, KLF5, KLHL22, KLHL32, KLHL33, KMT5C, KPNA5, KRT1, KRT33A, KRT73, KSR2, KYNU, L3MBTL4, LACTB2, LAMA2, LAMA3, LAMB1, LAMC2, LAMC3, LARGE1, LARGE2, LARP6, LARS2, LBX1, LCOR, LCT, LDB2, LDLRAD4, LEF1, LEKR1, LEMD2, LEPROTL1, LGALS13, LGMN, LGR4, LHFPL2, LHFPL3, LHFPL5, LHFPL6, LHX6, LIFR, LILRB4, LIMCH1, LIMS1, LIN28A, LIN7C, LINGO2, LIPC, LLGL1, LMBRD2, LMNTD1, LMTK1, LNX2, LOXHD1, LOXL1, LPAR1, LPCAT1, LRIG1, LRP1, LRP1B, LRP2, LRP4, LRP5, LRRC18, LRRC2, LRRC20, LRRC31, LRRC34, LRRC4C, LRRC69, LRRC7, LRRIQ4, LRRTM4, LSM11, LSM4, LSS, LST1, LTA, LTA4H, LTBP1, LTBP2, LTC4S, LTF, LUC7L, LUZP1, LXN, LY6D, LY6G5B, LY6G6C, LY6G6F, LY6K, LYN, LYST, LZTR1, LZTS2, MACF1, MACROD2, MAGI1, MAGI2, MAGI3, MAGOH, MAK, MAML1, MAN1C1, MAN2B2, MAOA, MAP2K5, MAP3K19, MAP3K5, MAP3K7, MAP3K7CL, MAP4K4, MAPK4, MAPKAP1, MARK3, MARK4, MAST4, MATN2, MBP, MBTPS2, MC1R, MCAT, MCC, MCCC2, MCF2L, MCHR2, MCM3AP, MCM5, MCPH1, MCTP2, MDGA2, ME2, MEAF6, MECOM, MED13, MED24, MED27, MEF2C, MEF2D, MEGF11, MEGF9, MEOX2, MERTK, METTL24, MEX3C, MFHAS1, MFN2, MGAT5, MGST2, MGST3, MIA2, MIA3, MICA, MICAL2, MICB, MIIP, MINDY4, MIS18BP1, MITF, MKKS, MKX, MLF1, MLLT3, MLX, MMAB, MMP17, MMP2, MMP20, MMP25, MMP26, MMS22L, MN1, MOB3B, MOB4, MOGAT1, MORC1, MPP4, MPP7, MPPED2, MPRIP, MRPL37, MRPL4, MRPL43, MRPL47, MRPL48, MRRF, MSH2, MSH3, MSH5, MSI2, MSRA, MSRB3, MST1, MTAP, MTCL1, MTDH, MTG1, MTHFS, MTMR3, MTURN, MTUS1, MTUS2, MTX1, MUC16, MUC21, MUC22, MUSK, MVB12A, MVB12B, MVK, MX2, MXI1, MXRA7, MYB, MYEF2, MYH14, MYH6, MYH7B, MYH9, MYL2, MYLK, MYLK4, MYNN, MYO15A, MYO16, MYO18B, MYO19, MYO1D, MYO3B, MYO5A, MYO5B, MYOF, MYOM2, MYPN, MYT1, NAA60, NACC2, NALCN, NALF1, NAP1L4, NAT8, NAV3, NBAS, NBEA, NCAM1, NCAPH2, NCKAP5, NCOA6, NCOA7, NCOR2, NDC80, NDFIP1, NDP, NDST1, NDST4, NDUFA13, NDUFB10, NDUFB6, NDUFB9, NDUFS4, NEDD4, NEDD4L, NEDD9, NEGR1, NELFE, NELL1, NETO1, NF1, NFASC, NFATC2, NFIB, NFIC, NFKB1, NFKBIL1, NFRKB, NGF, NIBAN1, NID1, NIN, NIPAL4, NIPBL, NKAIN2, NKAIN3, NKX2-3, NKX2-6, NLGN1, NLGN4X, NLRC4, NLRC5, NLRP1, NLRP11, NLRP13, NLRP4, NLRP9, NMNAT2, NMT1, NOD2, NOL4, NOS1, NOX4, NPAS2, NPAS3, NPLOC4, NPRL3, NR3C2, NR5A2, NRG1, NRG3, NRG4, NRIP1, NRP1, NRXN2, NRXN3, NSD1, NSF, NSRP1, NT5DC1, NTM, NTMT1, NTN1, NTNG1, NTNG2, NTRK2, NTRK3, NUDCD1, NUDT17, NUGGC, NUP205, NUP210, NUP35, NUP37, NUP58, NUP62, NVL, NWD2, NXPE1, NXPE4, NXPH1, NXPH2, OARD1, OAS3, OBP2A, OLA1, OLFM3, OLFML2B, ONECUT3, OPCML, OPRM1, OPTN, OR10J1, OR12D3, OR2L13, OR4A15, OR51B2, OR51B5, OR51B6, OR51E2, OR51F1, OR51I1, OR52I2, OR8A1, OR9Q1, OSBP2, OSBPL10, OSBPL1A, OSBPL3, OSBPL5, OSBPL8, OSGIN1, OSM, OSMR, OTOG, OTOGL, OTUD3, OXR1, P2RX7, P2RY12, P2RY2, PACRG, PAG1, PALD1, PALM2AKAP2, PALS1, PANK1, PANX1, PAPPA, PAPSS1, PARD3, PARD3B, PARK7, PARP1, PARVA, PATJ, PAX5, PAX8, PAX9, PBX1, PBX2, PC, PCCA, PCDH11X, PCDH9, PCIF1, PCMTD1, PCNP, PCSK2, PCSK5, PCSK6, PDE10A, PDE11A, PDE1A, PDE1C, PDE3A, PDE4A, PDE4B, PDE4D, PDE6C, PDE6D, PDE7B, PDE8A, PDE8B, PDGFD, PDGFRL, PDILT, PDSS1, PDZRN3, PDZRN4, PEBP4, PELI2, PEX14, PEX5L, PFKP, PGBD1, PGLYRP3, PGR, PHACTR1, PHACTR2, PHACTR3, PHEX, PHF2, PHF20, PIAS2, PIEZO2, PIGN, PIGQ, PIGU, PIK3CB, PIK3CG, PIK3IP1, PITPNC1, PIWIL4, PKD2L1, PKIA, PKNOX2, PLA2G3, PLA2G4A, PLA2G4C, PLA2G4F, PLA2G6, PLAGL1, PLB1, PLCE1, PLCG2, PLCL1, PLCL2, PLCXD3, PLD5, PLEKHA6, PLEKHA7, PLEKHD1, PLEKHG1, PLEKHM1, PLEKHM3, PLK3, PLOD1, PLPP3, PLS1, PLS3, PLXDC2, PLXNA2, PLXNA4, PMEPA1, PML, PNKD, PNO1, PNPLA3, PNPLA5, PNPLA6, POC1B, PODN, PODXL, POLE, POLI, POLQ, POLR1D, POLR1H, POLR3C, POP4, POPDC1, POU2AF1, POU2F1, POU5F1, PPA2, PPAN, PPARA, PPARD, PPARGC1A, PPFIBP1, PPFIBP2, PPHLN1, PPIL2, PPM1H, PPP1R12B, PPP1R18, PPP1R9B, PPP2R1B, PPP2R2B, PPP2R2C, PPP4R3A, PPT1, PPT2, PRAMEF12, PRB2, PRCP, PRDM10, PRDM11, PRDM14, PRDM15, PRDM16, PRDM7, PREX2, PRICKLE1, PRICKLE2, PRIM2, PRKAA1, PRKAG2, PRKAR2B, PRKCA, PRKCB, PRKCE, PRKCQ, PRKG1, PRKN, PRL, PRMT1, PRMT7, PRMT8, PRNP, PRPF18, PRR16, PRR5, PRR5L, PRRC2A, PRUNE1, PSAT1, PSCA, PSMA4, PSMB4, PSMD3, PSORS1C1, PSORS1C2, PTBP3, PTCH2, PTCHD1, PTGER3, PTGES, PTGIR, PTGS2, PTHLH, PTPA, PTPDC1, PTPN14, PTPN2, PTPN21, PTPN9, PTPRC, PTPRE, PTPRG, PTPRJ, PTPRN2, PTPRR, PTPRS, PTPRT, PUM1, PUS10, PVALEF, PXDNL, PXK, PXMP4, PYGL, PYROXD2, QSER1, QTGAL, R3HDM1, RAB10, RAB14, RAB20, RAB3C, RAB40C, RAB4B, RAB5A, RAB6B, RABGAP1L, RAC2, RAD1, RAD21, RAD51B, RAI14, RALY, RAMP1, RANBP1, RANBP17, RANBP3L, RAP1GAP2, RAPGEF1, RARB, RARRES1, RARS1, RASAL2, RASGEF1C, RASGRF1, RASGRF2, RASGRP3, RASL10B, RASSF5, RAVER1, RBFOX1, RBFOX2, RBL2, RBM11, RBM26, RBMS3, RBP1, RBP4, RCAN2, RCL1, RCVRN, RDH5, RECQL, RELA, RELCH, RELN, REPS2, RERG, RFC2, RFT1, RFTN1, RFX2, RFX3, RGMA, RGS14, RGS5, RGS6, RGS7, RHBDL1, RHD, RHPN2, RIC8B, RIIAD1, RIMBP2, RIMS1, RING1, RIPK4, RIT1, RIT2, RMDN2, RNF149, RNF150, RNF181, RNF182, RNF212, RNF220, RNF43, RNF5, RNF7, RNGTT, RNLS, ROBO2, ROPN1, ROR1, ROR2, RORB, RORC, RPA3, RPE65, RPRD2, RPS11, RPS6KA2, RPS6KA5, RPTOR, RRBP1, RRM1, RSBN1, RSPH1, RSPH14, RSPH4A, RSRP1, RSU1, RTEL1, RTF2, RTP3, RUBCN, RUNDC3B, RUNX1, RUNX1T1, RUNX2, RWDD1, RXFP2, RXRB, RYR2, RYR3, S1PR2, SAFB2, SAMD12, SAMD14, SAMD4A, SAMD9, SAMD9L, SAMM50, SAR1A, SARNP, SASH1, SATB1, SATB2, SAXO1, SBF1, SBF2, SCAI, SCAND3, SCAPER, SCCPDH, SCD5, SCFD2, SCG3, SCGB1A1, SCGB1D2, SCHIP1, SCIN, SCML4, SCN2B, SCN3A, SCN7A, SCN8A, SCNN1B, SCTR, SCUBE1, SDC2, SDK1, SDK2, SDR9C7, SEC13, SEC14L5, SEC16B, SECTM1, SEL1L3, SEMA3A, SEMA3C, SEMA3E, SEMA4G, SEMA5A, SEMA6B, SEMA7A, SENP6, SERAC1, SERINC5, SERPINA1, SERPINB5, SERPINE2, SERPINE3, SERPING1, SETBP1, SEZ6, SEZ6L, SEZ6L2, SF3B1, SFMBT1, SFRP1, SFSWAP, SFTA2, SFTPD, SGCD, SGCZ, SGIP1, SGK1, SGMS1, SGPL1, SGSH, SGSM1, SH2B3, SH3BP5, SH3GL2, SH3RF1, SH3TC1, SHANK2, SHISA6, SHISA9, SHISAL1, SHQ1, SHROOM3, SIM1, SIPA1L1, SIPA1L3, SIRPA, SIRT4, SIX6, SKAP1, SKIC2, SLC10A7, SLC12A8, SLC12A9, SLC13A3, SLC14A1, SLC14A2, SLC15A1, SLC15A4, SLC17A3, SLC17A5, SLC17A8, SLC18A2, SLC19A3, SLC1A2, SLC1A3, SLC22A1, SLC22A12, SLC22A2, SLC22A3, SLC24A2, SLC24A3, SLC24A5, SLC25A37, SLC25A43, SLC26A3, SLC26A5, SLC26A9, SLC28A1, SLC28A3, SLC29A3, SLC2A11, SLC2A13, SLC2A9, SLC30A6, SLC30A8, SLC34A1, SLC35D2, SLC35F1, SLC35F3, SLC35F4, SLC36A4, SLC38A7, SLC39A1, SLC39A10, SLC39A11, SLC39A8, SLC44A4, SLC45A2, SLC47A1, SLC4A4, SLC4A5, SLC5A11, SLC5A12, SLC67A1, SLC6A17, SLC6A19, SLC6A20, SLC6A3, SLC7A8, SLC8A1, SLC8A3, SLC9A1, SLC9A4, SLC9A9, SLCO5A1, SLF2, SLIT2, SLIT3, SLX4, SMAD3, SMAD7, SMAP2, SMARCA4, SMG6, SMIM8, SMOC1, SMOC2, SMTN, SMU1, SMURF2, SMYD2, SMYD3, SNAP47, SNCA, SND1, SNRNP48, SNRPC, SNRPD3, SNTA1, SNTB1, SNTG1, SNX13, SNX27, SNX29, SNX6, SNX9, SOAT1, SOD2, SORBS1, SORBS2, SORCS1, SORCS2, SORCS3, SORL1, SOX17, SOX5, SOX6, SP7, SPAG16, SPARCL1, SPAST, SPATA13, SPATA2L, SPATA31E1, SPATA33, SPATA6L, SPATS2L, SPEF2, SPEN, SPHKAP, SPIDR, SPINK8, SPINT1, SPIRE1, SPMIP2, SPOCK3, SPON1, SPRED3, SPSB1, SPSB4, SPTA1, SPTBN4, SPTBN5, SQOR, SRBD1, SRCIN1, SRFBP1, SRGAP1, SRP72, SRPK1, SRRM4, ST18, ST8SIA2, ST8SIA6, STARD13, STARD3NL, STAT3, STAT4, STAT5B, STIM1, STIMATE-MUSTN1, STK10, STK11, STK24, STK26, STK3, STK32A, STK32C, STK36, STK38L, STK39, STK4, STK40, STMN2, STON2, STOX1, STOX2, STPG2, STRN3, STRN4, STXBP4, STXBP5, SUGCT, SULF2, SULT1B1, SULT2B1, SULT4A1, SUMF2, SUN5, SURF4, SUSD4, SUV39H2, SV2C, SVEP1, SVIL, SWAP70, SYCE3, SYCP1, SYK, SYNDIG1, SYNE1, SYNJ2BP, SYNPO, SYT1, SYT14, SYT17, SYT9, TAB2, TACC1, TACC2, TACC3, TAF15, TAF1B, TAF3, TAF4, TAF5L, TAFA1, TAFA5, TANC1, TAP1, TAP2, TBC1D1, TBC1D21, TBC1D22A, TBC1D26, TBC1D2B, TBC1D31, TBC1D5, TBC1D9, TBCA, TBCEL, TBCK, TBX10, TBX2, TBX21, TBXAS1, TCERG1, TCF19, TCF25, TCF3, TCF4, TCF7L1, TCF7L2, TCP11, TDO2, TECRL, TECTB, TEKTL1, TENM1, TENM2, TENM4, TERT, TESK2, TESMIN, TESPA1, TET2, TEX12, TEX36, TFAP2B, TFAP2D, TFB1M, TFDP2, TFF1, TFR2, TFRC, TGFB1, TGFB2, TGFBR2, TGFBR3, THBD, THOC1, THRB, THSD4, THSD7A, THSD7B, TIAM1, TIAM2, TICRR, TIMELESS, TIMM21, TIMM23, TIMP2, TIMP3, TIPARP, TIRAP, TJAP1, TJP2, TLL1, TLN2, TLR1, TLR10, TM7SF2, TM7SF3, TM9SF4, TMCO1, TMEM108, TMEM131L, TMEM132B, TMEM132C, TMEM132D, TMEM183A, TMEM201, TMEM213, TMEM233, TMEM248, TMEM254, TMEM258, TMEM263, TMEM39A, TMEM51, TMEM79, TMEM87A, TMPO, TMPRSS15, TMPRSS4, TMPRSS6, TMTC2, TNFAIP3, TNFRSF11A, TNFRSF11B, TNFRSF13B, TNFRSF19, TNFSF15, TNIK, TNIP1, TNKS, TNNT2, TNNT3, TNPO3, TNR, TNRC6B, TNS1, TNXB, TOMM40, TOP3B, TOPAZ1, TOX2, TP63, TP73, TPTE2, TRAM2, TRAPPC11, TRAPPC3, TRAPPC9, TRDMT1, TRDN, TREM1, TRIM10, TRIM15, TRIM33, TRIM41, TRIM46, TRIM9, TRMT2A, TRMT9B, TRPM3, TRPM8, TRPS1, TRRAP, TSHR, TSLIG3B, TSPAN11, TSPAN14, TSPAN15, TSPAN18, TSPAN9, TSPEAR, TSPYL5, TSSK6, TTC3, TTC7A, TTC7B, TTL, TTLL11, TTLL6, TUBD1, TUBGCP3, TUSC3, TXNRD2, TYK2, TYMP, TYRO3, UBA6, UBASH3B, UBE2D2, UBE2J1, UBE2L3, UBE2Q2, UBE2V1, UBE4B, UBLCP1, UBQLNL, UBR7, UBXN10, UBXN11, UBXN4, UCK2, UFSP1, UGGT2, UGT1A10, UGT3A2, UHRF1, ULK4, UMOD, UMODL1, UNC5C, UNC5D, UNCX, UPB1, UPK1B, UQCC1, UQCC2, URI1, UROC1, USF3, USH2A, USP14, USP22, USP3, USP40, USP43, USP47, USP53, USP8, UST, UTP25, UTRN, UTS2B, VANGL1, VASH2, VAT1L, VAV1, VAV2, VAV3, VAX2, VDR, VEZT, VIT, VLDLR, VMP1, VOPP1, VPS13B, VPS37A, VRK3, VSTM1, VSTM2A, VSTM4, VWA3B, VWA7, VWA8, VWF, WASL, WDFY4, WDPCP, WDR12, WDR20, WDR25, WDR33, WDR37, WDR72, WDR82, WHR1, WHRN, WIPF1, WIPF2, WIPF3, WNK2, WNT16, WNT3, WNT3A, WNT4, WRN, WSCD2, WWC1, WWOX, WWP2, WWTR1, XIRP2, XKR4, XKR9, XPO7, XRN1, XYLT1, YBX3, YDJC, YEATS2, YES1, YJEFN3, YRDC, ZBP1, ZBTB11, ZBTB20, ZBTB38, ZBTB46, ZBTB7C, ZC3H3, ZDHHC17, ZDHHC19, ZDHHC2, ZDHHC6, ZFAT, ZFHX3, ZFP90, ZFP91, ZFPM2, ZFYVE28, ZGPAT, ZKSCAN3, ZMAT4, ZMIZ1, ZMYND11, ZNF112, ZNF165, ZNF207, ZNF229, ZNF276, ZNF282, ZNF300, ZNF311, ZNF318, ZNF365, ZNF366, ZNF385B, ZNF395, ZNF396, ZNF415, ZNF423, ZNF468, ZNF488, ZNF516, ZNF521, ZNF555, ZNF607, ZNF608, ZNF638, ZNF652, ZNF667, ZNF704, ZNF71, ZNF732, ZNF784, ZNF789, ZNF81, ZNF827, ZNF83, ZNF831, ZNF844, ZSCAN12, ZSCAN26, ZSWIM3, ZWINT
